Paper: PMC11964634
Gene lists read by software from the paper's tables and supplementary files (Rummagene). Names were converted to human gene symbols, whatever the organism studied; row order is not kept.

Column: mmc1.docx-0-Antibody
Genes (10): ASCL1, BCL2, CD274, CD47, DLL3, KDM1A, PIK3CA, POU2F3, TIGIT, YAP1
